Gene lists read by software from the paper's tables and supplementary files (Rummagene). Names were converted to human gene symbols, whatever the organism studied; row order is not kept.

Genes (8): F3, F9, F10, F5, F8, F7, ATP5PF, F2
Column: 41598_2019_Article_46305.nxml--Force_mN
Caption: were conducted and the force data were noted as provided in Tables 5 and **6**  Experimental generated force data for PVDF/SGO/Pt IPMC membrane0 VF1F2F3F4F5F6F7F8F9F10Operating voltageMeanStandard deviationRepeatability

Paper: PMC6614476
